Paper: PMC5451543
Gene lists read by software from the paper's tables and supplementary files (Rummagene). Names were converted to human gene symbols, whatever the organism studied; row order is not kept.

Column: rsob-7-170042.nxml--protein
Caption: PAAF1, were present in the anti-FLAG IP products from HEK293T cells stably expressing FLAG-UBLCP1 (**table 1**)  Mass spectrometry datasheet of UBLCP1 interacting proteinsaUBLCP1PSMC1PSMD2PSMD6PSMC2PSMD13PSMC5PSMD7PSMC6PSMC4PSMD1PSMD11PSMD14PSMD8PSMD12PSMD3PSMD4ADRM1PSMC3PSMD10PAAF1PSMA1PSMA2PSMA3PSMA4PSMA5PSMA6PSMA7PSMB1PSMB4PSMB6
Genes (31): PSMC1, PSMA3, ADRM1, PSMC4, PSMB6, PSMA4, PSMD12, PSMD14, PAAF1, PSMA5, PSMD8, PSMD13, PSMA2, PSMD1, PSMA6, PSMB4, PSMC6, PSMB1, PSMD2, PSMA1, PSMD7, PSMD6, PSMD10, PSMC5, PSMD11, PSMA7, PSMD3, PSMC2, UBLCP1, PSMD4, PSMC3
